Paper: PMC11117303
Source: Rummagene, which extracts columns of genes from supplementary tables. Genes are given as human symbols even where the study used another organism, and not in the table's order.

Column: animals-14-01437.nxml-Table_3-Gene
Genes (13): MT-ATP6 MT-ATP8 MT-CO1 MT-CO2 MT-CO3 MT-CYB MT-ND1 MT-ND2 MT-ND3 MT-ND4 MT-ND4L MT-ND5 MT-ND6
